Paper: PMC6353968
Gene lists read by software from the paper's tables and supplementary files (Rummagene). Names were converted to human gene symbols, whatever the organism studied; row order is not kept.

Column: 41416_2018_364_MOESM11_ESM.xlsx-TABLE_1B-Unnamed_1
Caption: as described in Wood et al.19 (data available in Gene Expression Omnibus, accession number GSE7**2**)  Supplementary Table 1
Genes (1483): KRT6B PLA2G7 CLDN17 CDR2L FGFBP1 ODC1 HEPHL1 SLC5A1 RBP5 IKZF2 PXDN LPXN ITGAM GNLY MFSD2A C3orf70 C1QTNF3 HOXC13 RMI2 JAK3 CA3 FAM184A SHANK2 MYBPC1 FOXP3 COL4A2 HLA-DPA1 KIF13A KPRP LDB3 FUCA1 TLR10 INTS6L NOS2 C6orf141 CEACAM21 TYROBP SLC22A4 KLK10 SGO1 MYO3A CD83 PDE2A ATF7IP2 SPIB LAMC2 GSTP1 SLPI IL2RB ADAMTS14 GIMAP2 NDEL1 CARD11 MYO1B FPR2 HMSD MYO1F IRF4 MMP10 TBX21 DYNC1I1 IRX1 TUBB2A TJP3 TMC7 SPON1 TFAP2A SLITRK6 IMPA2 ANXA8L1 SPINK6 CYSLTR1 SPRR2E CYP51A1 HLA-DOA ESYT3 KLK8 SYCE2 SELL LCK RYR3 TLN2 SLC24A3 ENDOD1 PROCR MAP2 RINL IGF2BP1 CPT1A IGSF6 SEC31B EDNRA CXCR4 PI15 SLC3A2 ITGB2 NRG1 PXN MYC TUBA4A OSGIN1 ADAM28 SLAMF1 ZG16B GLCCI1 GPR65 GDF10 RANBP17 TMEM255A POU2AF1 SLC12A2 CD300LF ARNT2 ZNF367 GNGT2 APOD STOX1 PRICKLE1 CD38 L1CAM PCSK1 IL22RA1 LMTK1 GALM LARGE2 AKAP5 NEDD1 VAMP1 CCR5 AKAP7 INPP5D IKZF3 PYHIN1 AGPAT4 ROBO4 SLAMF6 CGREF1 C21orf58 ADA2 TNFSF13B SFN MSMO1 MAPT SMOX WASF3 MASP1 SLAMF7 GDPD2 TARP PODXL2 SLC26A1 SV2B TMC8 CCN6 DNMT3B IKZF1 SACK1H CD72 TMEM200A HSPA12A RALGPS1 HMGA2 ARK2C EFNB1 PNLIPRP3 DENND2D AGT TMEM150C RARB MATK BTLA ZBTB18 EREG GLS2 ELOVL4 MB SLC7A5 PPP1R14A CXCR2 PCYT1B UBD LCP1 LCE3D CSF2 CAVIN1 ITGAX ZIC2 PTPRC LINGO1 CCDC86 HOMER3 CCDC146 TNFRSF4 CD276 DLX3 MAP7D2 PPARD TNFRSF13B NIPAL4 SYNC FAM169A ZNF879 LRRC8E TNFRSF12A EPHX2 PCDHGB7 OLFM2 SDR9C7 MT2A BTNL9 KRT6C HTR2B SLC12A7 SLC5A12 FYB1 JUP TCN1 ALDH1A2 APBB1IP TOGARAM2 PPP1R14C ANKRD36 FERMT1 FCRL2 B4GALNT3 GPX3 TFCP2L1 RNF128 MYO5A SAMD5 LY75 NFATC2 GFPT2 MDFI CFAP44 DLX4 MNS1 TRANK1 ZBED2 EVI2A KLHL41 SMC1B FNDC4 KCNIP3 PDE6B TFEC KRT9 CD80 LILRB4 F3 NKX3-1 HLA-DQB2 SACK1A DOCK10 LAG3 HMGCR IL24 ITGB7 ARSI EFNB3 NEB RHOH ZNF683 SLC6A14 INA ARHGDIB MYL1 CD96 FAM43A TPCN2 ASB2 PMAIP1 NCAM1 WFDC1 ARHGAP25 WIPF1 KRT14 IMMP1L GABRP TDRD9 FGD2 ATP2A3 ZDHHC23 PLIN5 SQLE ATM TIGIT GOLGA7B ACTC1 CKM TRIM58 SELPLG ADAMDEC1 PRIMA1 SUSD4 ATP6V1B1 SPTLC3 SLC27A4 SLC60A1 ARHGAP9 TPPP3 MEIS1 CSPG4 LMO4 LPAR3 SERPINE1 AKR1B10 AFF3 EID3 NT5E NCKAP5 TNNT1 PCDHGC5 CD109 AZGP1 CD22 PRNP SAMD3 RORB LGALS9C IL36RN PCDHGA10 LRRC32 KCNK7 CAVIN4 ACTN2 SPATA13 CD27 SLC35F3 FLRT2 PGGHG SNX20 ENPP2 LY9 MRGPRX3 BOP1 ETV4 PTPN22 IL4I1 MS4A1 ACP7 EXTL3 NSG1 PSIP1 GAB3 HLA-DMB DNER SHC4 FOLH1 GPR171 SPIRE1 L3MBTL4 PGF SPRR2B PROS1 SACK1G FKBP9 CREB5 PCSK6 ITGA4 MICALL1 YPEL1 SPRR4 PLCB2 RASAL3 RTKN2 CMKLR2 CIITA CARD8 CDC7 SLC39A2 PTPN7 ACOT7 CCNA1 GZMB FAT1 SPRR2F TMSB4Y CHST3 VILL PLCL2 FCHO1 MT1X EAF2 MMP16 FJX1 RIPOR2 APOE FAM81A DNMBP FSCN1 LHX1 KIF17 LCE3A PRAM1 MAPK6 LIMD2 TBC1D16 BNIP3 MORN4 GZMA TMEM63C CYP27A1 NCF1 AGR2 ADGRL1 NFAM1 GJA1 P2RY10 THEMIS CCDC28B ZNF773 HEYL CCDC88B UCHL3 PTHLH TCF7 ICOS LIPG LRP12 S100A1 CCDC3 ZNF114 UNC93A PDGFC ASPRV1 MFAP3L E2F1 ATP2A1 PLCD3 TGFA BBOX1 MRPL21 PLEKHO1 EYA1 TOX GSDMC CXCL5 ENKUR WNK2 TMEM176B OTOP3 GJB3 PIK3CG CDC42EP2 KCNG3 ZNF608 KDELR3 SLA2 KLK14 STAR CRCT1 S100A7A RNF212 CPEB1 APBB2 OTUB2 ALPK2 FAM221A CASQ2 HTR7 FBLIM1 KANK1 EGR2 TLR9 TNFSF4 TRDN ZFP3 CORO6 IRAG2 INHBB CXCL13 FABP5 PTGER4 CRACD OXER1 TMEM79 MMP1 KBTBD12 MYO1G HSPB3 PLK2 ACOT11 CHRM3 SLC15A1 SLFN13 SULT2B1 CD19 HMOX2 ICAM4 TENM2 FLG2 C11orf21 CFAP91 HK3 PC COLQ APCDD1L EPHB4 B4GALNT1 LTO1 PTPN6 LAX1 ARSJ SCAI CYP2E1 MXD3 CD226 LHX2 PLPPR2 ATP6V1C2 DNAAF3 BDKRB1 NAV3 CD7 MAP1B CLTB GSAP IFI30 INHBA TOP1MT EYA2 RIMS2 ZNF620 ARHGEF37 EVI2B KCNS1 LCP2 DMD CYFIP2 BNC1 CD180 GPR153 AKNA BIN2 CYP26B1 RUFY4 FAM111B KLC3 RAB42 SACK1E TLR6 TMSB15A MGAM IGFL2 SCNN1D SPN GALNT18 TNFSF11 GJB6 IFNG CASP14 NOS1 ABHD11 CCDC191 FURIN ERO1B PBX4 WWC1 LCE1F GCSAM CPAP ADARB2 IL1RAP TIFAB BMERB1 LGALS7B FDCSP LY86 AIF1L SLC16A1 ARRDC4 WAS SIGIRR P2RX5 SPOCD1 IPCEF1 MCOLN2 RND2 DMRTA2 LGALS2 HOMER2 TSPOAP1 PLA2G4E CAND2 SEC14L2 SERPINB5 IL11 ACTN1 DKK3 BIRC3 COL4A1 S100A3 KRT2 NID1 MAMDC4 PID1 C2 KRT15 PROM1 SOSTDC1 CD200 SLC7A1 CUL9 CD74 CARD10 LAD1 KLK9 GSDMB TFPI2 AFAP1L1 DEFB4A SLC25A35 DDN COL9A2 ZCWPW1 GMFG RGS20 KREMEN2 GPR137C APOBEC3D DENND2A RASGRP2 WDR97 KATNAL2 IL13RA2 PNOC CFAP263 ARHGEF39 TESPA1 KRT6A LAMA3 SPRY4 RHBDL3 GIMAP4 LCE3E FLNC CLEC2D CA12 RCAN1 ARHGAP45 THSD1 MISP TRAF5 GCHFR TDRD10 GALNT6 ARL4D PGLYRP4 LMTK3 TLR7 PAX5 ANKRD44 SSTR2 PATL2 DSG1 SLC49A3 HLA-DOB ADORA2A STON2 WDFY4 RAP1GAP RENBP ABCG4 CFAP251 DNAH11 IRX4 PCDHGB1 SBSN DUSP14 SH2D5 SHISAL1 NQO1 TNFAIP2 F2RL3 NEFM SIGLEC7 ITGAE CCR7 SLC51A FBP1 IGFBP6 HLA-DPB1 DNAJC6 CD48 WNT10B PDPN HLA-DRA CXCR3 SCIN ANO1 CRISP3 PASK GSTA4 BMPR1B BRME1 TPM1 HAL KIF21B SLC39A14 PARP15 ENTPD7 CD53 ISL1 PTGFRN S1PR4 RUNDC3A CTSS FADD KIF26A SEMA3C SIDT1 RIMS3 ACBD7 PDCD1 CD4 FUT7 PPP1R3E EPGN AGAP2 MCM2 FCRL3 EDIL3 JPH2 N4BP2L1 REEP6 BDKRB2 TGFBI ZNF382 PYCR1 CCL20 CR2 APOC1 TENT5B ATP2C2 WDFY2 UBTD1 CD6 PCLO SAXO6 ATP1A2 BCL2L15 ATF5 ITGA5 ITGB4 CD79A HOMER1 KNTC1 ENAH HSD17B2 CNTLN SLC7A11 EHD2 EVA1A DSC2 PARM1 IL21R LSP1 IL16 CNOT12 STK32B RDH12 KLK5 ENDOU CYP11A1 TMEM200B THBD KRT16 CBS SCN4B MPEG1 AHNAK2 GKAP1 SPTSSA CTNNBIP1 SLC38A5 IFFO2 CNTD1 FMNL1 P2RY13 TRPV2 PLA2G2D S100A12 OSCAR CD244 PRR5L LGALSL GIMAP7 RRAS2 TAGAP SLC25A53 CAP2 GDF15 HMGCS1 SLAMF8 FGFR4 FHL2 VAV1 VEGFC CTTN PAX6 PIGR DENND1C PHLDB2 GSDMA SEC61G PAQR5 RAB11FIP5 AMIGO2 KLRD1 GPR174 LYVE1 FEZ1 RAB3D DDIT4L HS3ST4 APOBEC3G GPSM1 SPI1 SOWAHC NAGS GNAI1 PRF1 TNC NIBAN3 EXOC6B ARHGEF6 MEFV FAM89A RAB3B C5 PERP ADGRG5 GPR183 LYPD5 IRF8 CDSN GZMK ZBP1 DSC1 BPIFC OSBP2 TNNT3 CCL4 GPSM3 ITGA2B ZAP70 CYP4X1 HAS3 SNX22 FLRT3 NGEF EML1 KLHL6 CD69 NUP210 APCDD1 CAVIN3 KLHL35 DIRAS1 UBXN11 NOXO1 HLA-DMA PIK3CD GZMH SIRPG CCRL2 ABCA3 PIK3AP1 AJAP1 PNP KLRB1 CRTAM SLC47A2 FANCL SPOCK2 KRT76 DCBLD1 CALB2 CDK6 SFRP1 PACSIN1 SLC6A2 SNAI2 DVL1 GPC2 LMX1B IRF1 FHL1 PAX1 RAD9B SLC19A3 CD3D LTB CD84 PKIA FAM78A CDH23 COL4A6 SLC2A10 IGLON5 PPP1R14B TIPE2 MAP2K6 DPF1 KLK11 TRPV3 ATP8B3 KCNJ10 MTHFD2L CCDC14 P3H2 HUNK NDNF PIK3R6 SYCP2 CHIT1 CBFA2T2 LIME1 TNFRSF13C SLC7A7 AMH CITED4 ME1 IVL DLX1 MAPK12 SYT8 CTLA4 KLHDC7B TASL TBX6 MSMB IDO1 ULBP2 MEI1 NSMF SYT12 LSAMP GEN1 CTSW APOBEC3H PKP3 LAMC3 HVCN1 RHOD RNF207 F2RL2 CDH3 FCRLA IRX6 EPN3 PPP2R2C KIF15 DES AOAH SARDH RCSD1 PILRA CD5 TRIB3 MLLT11 CAV2 CRTAC1 KCNA3 MN1 VIPR1 ABCA12 PRR9 DCANP1 FAM222A CD52 ICAM3 MGAT3 EVL TUBB3 CYP39A1 PKNOX2 TNNI1 CASTOR1 FST ULBP1 PALMD PTPRO MYH2 CYTL1 MUC4 SLC5A10 TAF7L HAAO HACD1 ABTB3 BTN2A2 SCAND3 LOC728743 STX1A CEL VSIG8 POU3F1 RHBDL1 CPNE5 AHRR PVR AMY2B CST6 CD247 PRDM15 SLC22A3 WFDC12 PTX3 SLC2A5 EPB41L4B CEACAM19 PLAC8 PPM1M INPP1 IL32 JAKMIP1 BCL2 ADGRG3 SPRR1B CLDN8 LAIR1 PCED1B F12 HSD11B2 BATF SLC6A11 ALOX5AP KCNJ15 RNF222 SLC29A4 WDR76 CRABP2 ULBP3 ATP8A1 MMP17 CYBB TPBG RIN1 KMO ARHGAP30 NUGGC KRTDAP LY6D DEFB1 ZNF365 TSPAN13 MICAL2 DHCR7 COL4A4 SASH3 SYNGR3 YBX2 RUBCNL LAT2 TMEM132B CCR6 SKAP1 HCST LIPK EFR3B KLRG1 ANKRD36B SLC2A9 CENPW ABLIM2 RNF150 PRKCB ZNF717 LAMB3 SPRR2G RELB PLA2G2F FBXO45 LAT COL28A1 KLHL31 THSD4 ILDR1 NDRG4 SHISA4 LILRB1 RDH16 OLR1 AREG CENPK CPA4 USP2 F2RL1 CD8B SH2D1A MMP13 SRXN1 ABCA7 MUC7 HMGN5 PSORS1C2 TREX2 PGBD5 TRAF1 MYB POU2F2 DMBT1 ARMH1 QSOX1 CHGB TCP11 KRT3 TMED3 GRAP2 CA2 MYOM3 PRAG1 FOSL1 KLK12 TMEM163 RFX5 ALOX5 CNFN COL13A1 IQCB1 IGFL1 TUBB6 IGFN1 DOK2 CETP PTPRCAP MAGEA4 ABCA2 PTGER3 CPS1 AADAC KIRREL1 SERPINE2 BRCA2 RAB26 ZSCAN31 ALOX12B SLC35E4 CNGB1 ADHFE1 SLC16A2 PPIF SPON2 TRAT1 PTPRZ1 SMPDL3B STARD10 SH2D1B DOK4 CXCR5 IL10RA CYP27C1 DISP2 TBC1D10C TNNI2 KCNAB2 PYGL TMEM156 NOCT PNPLA1 ITK RGS16 CDKN2A MMP9 MSX2 RAB38 RNF32 BTK RASGRP3 PPP1R16B FASLG TNFRSF9 IKBKE NIPAL1 DOCK8 MYO7A HLA-DQB1 PVRIG MECOM FLT3LG CCND1 ITGAL STC1 ADAMTS15 ANXA2R PLA1A PTPRU FZD3 ADGRG1 ALDH3B2 PCDHB13 CRYAB GAD1 SMPD3 KLK7 BANK1 HSH2D C2CD4B KIF3C TSPAN32 ENPEP LGI2 PAPPA CXCR1 PRODH CBLN2 TNFSF14 FCRL1 SLC29A3 P2RX1 ZSCAN16 HSPB7 PLEK2 ICAM5 ZNF831 ABCB4 EXOC3L4 CEACAM4 HNRNPU CXCL14 FKBP5 PRR7 PORCN PMEPA1 ARHGAP4 CCDC9B MDK KRT17 COL17A1 RGS13 ZNF541 UCP2 COL5A3 CTSV GCH1 SLC6A15 DPEP2 PTGDS SVIP CDK5R1 GFI1 CD40LG SLC7A8 ACSL6 AKAP6 NR1H3 CAV1 SP140 GRAMD2A CIB2 DKK1 ATF3 CEP41 SMTN PLA2G4F HKDC1 SLC20A2 SAA2 BPIFB1 TBX1 CD3E IL15 ITGA3 TWIST2 FCRL5 TCL1A CBARP PLXNA4 IDUA IL17RB SYT7 SLURP1 STAG3 MYBPC2 AKR1B15 FANCD2 RIBC2 CDH19 GAL PCDHGB2 LYNX1 PIK3C2G CRLF1 CLCA4 SCIMP PTGS1 IRS1 MARCO SAA1 TTLL11 HELB CD28 SPRR2D ABCD2 PRRG1 POU2AF3 GRAP ZDHHC9 NCF4 CDH13 PRXL2A ACTA1 NKPD1 NCKAP1L FAM24B SLC13A5 GPRIN3 PPFIA1 LGALS9 GALNT13 SHC1 CD8A CERS3 NEDD4 SCN3B RAB37 PIM2 PYGB NPTX2 BCHE GPAT2 ITPRID2 PLA2G4D GBP4 CALHM6 MT1M KANK4 HLA-DQA2 NLRC3 SCML2 STAP1 WNK3 LTA LTBP1 PARVG UBA7 DOCK2 PCDHGC3 KCNJ5 CYP4F22 COL4A3 FBXO2 KRT75 MLXIPL PRSS3 MYO10 KRT1 IL12RB1 ICOSLG CHPF ZFR2 FSTL3 BAIAP2L2 CD2 CDA POPDC3 KCNJ12 KCNE3 EFNB2 FERMT3 VSIG10L LAPTM5 EBPL ARHGAP26 MEAK7 CREG2 GALNT15 DNAH1 BEAN1 GGA2 VCAM1 ZC3H12D NEFH MAP4K1 ARHGAP15 EPHB3 ACAP1 FAM25A EFNA3 LIPN IL2RG ERMN NACAD CD3G PCDHB16 CXCR6 GP1BA SCML4 STATH BCL2L14 ITGA6 SPRR2A KLRF1 CDKN2C CLGN IGHMBP2 SRPX SIT1 CD274 WIF1 TCHH C20orf96 MUCL1 SOX30 HTRA4 ATP6V0D2 CD37 ARHGEF4 PLCH1 ZYG11A KIF24 MBOAT2 IGFLR1 AJM1 SIM2 TPD52L1 CCL5 CD79B CLCA2 DTHD1 ARC C16orf54 PITX2 PSTPIP1 EOMES TLL1 TSPAN11 SORCS2 TRAF3IP3 CST7 TSPAN18 SLC25A45 TUBA1C PTK7 ABI3 SUSD3 BEND5 KRT10 PLS3 CCNE2 BRICD5 NKG7 ZMAT1 ISYNA1 CORO1A ALOXE3 UBASH3A CYTIP FCMR EEF1A2 AMMECR1 IRX2 IL31RA PRSS23 CARMIL2 DUSP6 PROK2 DQX1 MYO1H DOC2B SPOCK1 MSX1 UPP1 PKP1 BLK TNFRSF14 SAP25 CDHR1 ZNF300 PNMA3 DOK3 DMKN LYPD6 MT1E TNS4 CNTFR SDK2 AKR1C2 ICAM1 GJB2 STAMBPL1

Column: 41416_2018_364_MOESM12_ESM.xlsx-TABLE_2-Table_2_List_of_genes_in_global_metabolism_related_pathways
Caption: Supplementary Table 2
Genes (1198): PIGQ PLA2G4E PNPLA4 ATP6V0A4 ALDH3A1 UMPS COX6B2 AGPS UQCRFS1 SDHC ATP6V0C ELOVL2 GPAA1 ACSL6 B3GNT3 IVD TMLHE CYP4F11 ENTPD2 CP ATP6V1C1 GLB1 KMT5C NDUFS6 MMUT DAD1 GNPNAT1 TK2 PGLS CSGALNACT2 LPCAT2 ST3GAL3 CES1 GCLM GPT2 ALPL HMGCR GUK1 SUCLG1 EPHX2 IL4I1 BDH1 GPX3 PI4KA POLR2J2 ENPP1 EHHADH FASN SULT1E1 NDUFB3 NDUFB11 ALOX5 CYP2J2 BPNT1 ACP2 FHIT GALNT12 ADK L2HGDH ATP5MF UCK1 TKFC NDUFB7 ATP6V0E1 HACD1 TM7SF2 ELOVL5 HSD3B7 AMPD2 ACOX1 NDUFA6 ALG3 ACACA LPCAT4 RDH10 AMY2B PIGY ALG11 CPT1A IDI1 ACADSB DLST GUCY1A1 ACER2 PTEN FECH TECR ACAT2 SRD5A1 COLGALT1 XYLB HMGCS1 PPCDC BCKDHB SETDB1 PNPLA3 SETMAR CYP1B1 HSD17B10 NDUFB10 PNPLA6 IDH3G ADH7 NEU1 SULT2B1 RDH11 ADPGK ETNK2 CYB5R3 ATP6V1G1 KMT5B CYP2C9 EHMT2 GSTO1 B3GALNT1 SDHD RPE65 GYS1 PIKFYVE POLR2B ST3GAL2 DGKQ LPL ACSS1 B3GALT6 B4GALT1 POLR3D GPX4 CYB5R2 PTGES SETDB2 MTFMT GALK2 PLA2G2A LCMT2 CHIT1 DUT SARDH ATP5PO COQ5 QDPR AKR1B1 STT3A SCD HPGDS PDE7A SGSH GPAT4 DLD MPI ADH5 G6PD SRD5A3 DHCR24 PFKP GBA1 SEPHS2 MOGS GRHPR NDUFS5 LIAS POLD3 MSMO1 TGDS ALAD GNE NDUFA5 COMT PANK1 ACSS3 HSD11B2 PLCD3 AKR1A1 LHPP AGPAT1 GCNT1 INPP5K MBOAT2 HMBS AFMID PIGK CA12 AK2 NDUFAB1 PLCD4 P4HA3 GLYCTK GMPR2 FH HKDC1 MTHFD2 ALDH7A1 TRMT11 PIPOX ALDH18A1 DHFR PIGM PEMT PIK3C3 PCCB GMPPB HSD11B1 GMPPA ACLY ATP5PB NDUFC1 STS ST3GAL5 GK NDUFB5 MAN1A1 MINPP1 CA3 PRIM2 ALDH1A1 MAT2A ADCY4 NAMPT ATP6V0E2 SDS PDE3B SGPP2 TXNRD3 POLR1B CKMT1B GSTM2 POLE4 HAGHL POLD4 PYCR1 NSDHL DPM1 GSR GLS2 POLG2 GPX1 ALG1 GSS CS NDUFA10 RRM2B PTGDS AK4 PIK3C2G C1GALT1C1 ACACB ASNS DHRS3 GFUS NT5E THTPA ELOVL6 LPCAT3 LCAT GCNT4 NTPCR ACER3 MVD NDUFA9 UROD PAPSS2 MAN2A1 HIBADH ADCY5 CHPF2 VNN1 RPIA DGKD NME3 GALNT2 GALNT3 PGD PAFAH1B2 ADCY3 ALG9 PNPO PMVK RENBP INPP5B GUCY2C UAP1L1 CKMT1A PGM3 CTH CHPT1 ATP6V1E1 ADCY9 SLC27A5 ME1 ENOPH1 COX7C GSTT1 MGAT4A UQCR10 SPTLC2 LYPLA2 DGKE SMPD1 HDC CPT2 BLVRB ATP5F1D FUT2 B4GALT4 AGPAT2 POLD2 GNS OCRL MGST1 ALDH1A2 POLR3E PTS ITPKA B3GNT2 ACP6 CHSY3 SPR ACP5 PSPH HIBCH IDUA UCK2 PPAT PGAP1 A4GALT NDST1 ADSL PFKFB4 COX10 SGPL1 ATP5F1A ME3 HAAO GGT7 TDO2 MOCS2 SDHB NDUFA1 NAPRT UQCRB PIK3C2B ASAH1 PLCB2 NDUFB9 B3GALT5 PPA1 EARS2 NOS2 PI4K2A PCCA FADS2 ACYP1 ATP6V1A MGLL GCNT3 GANAB GGT6 ALG12 KMT5A IPMK EXT1 NDST2 ETNK1 LDHA NDUFB4 B4GALT2 PTDSS1 OXSM PIP5KL1 UXS1 EPRS1 BCKDHA COX7A1 MAN1A2 AASDHPPT CPS1 GNPDA1 TST MDH2 PLCG2 OGDHL NME1 GLCE CTPS1 REV3L PYGM GSTM1 TRIT1 MCEE PIGX PFKL ENTPD4 PIP5K1C HSD17B7 ATP5MG TBXAS1 AKR1C3 PLA2G4D ENPP2 ACSL3 PTGS2 ATIC FUT8 LCLAT1 POLA2 NDUFS4 POLR2I ATP6AP1 BBOX1 PIK3CD ATP5ME TCIRG1 ATP5F1B CKB NSD3 CYP7B1 ADCY6 NMNAT3 PRODH PIK3CG TYMP CYP27A1 KL ADH1B PAFAH1B1 UGP2 HPSE ACYP2 SETD1A MTMR7 SETD2 PIK3CB EXT2 CYP2U1 HPRT1 NDUFA3 INMT DCTD MCAT PDXK IMPA2 PNLIPRP3 HACD2 SUV39H1 GALNT15 GALM UQCRC1 IDH3A PIGA IARS1 CANT1 PDHX AGK SAT2 ADA SMPD2 TXNDC12 STT3B GUCY1B1 LDHB PANK4 TPK1 ATP6V0D1 ENTPD6 AK3 GUSB PLCE1 NDUFA12 ALDOC DHRS4 EBP PDE4B NUDT9 ATP6V0A2 PAPSS1 TKT ST3GAL4 LPGAT1 PIGB SUOX HSD17B8 DEGS2 CHST12 NANS NNT RDH12 ADO NDUFB8 TALDO1 AMD1 NOS3 FDPS MVK GALNT7 IMPDH1 SGMS2 UQCR11 GNPDA2 HEMK1 PLA2G6 CA9 CYP26B1 NPR1 COLGALT2 FDFT1 SYNJ1 VARS1 PTDSS2 PIK3C2A HLCS ACHE COX15 PON2 BUD23 PFKM CBR3 POLR2H PDE1B ALDH3A2 ATP6V1B2 ITPKB PLA2G15 POLR1H TUSC3 INPPL1 MAT1A P4HA1 ATP6V1E2 POLR2C GALNT11 PPA2 SLC33A1 HSD17B12 HADH PIGF B4GALT7 CHSY1 ADH1C SGPP1 PI4KB COXFA4 PRDX6 ANPEP CD38 AMDHD1 GPD2 GSTM3 NUDT5 GCNT2 COX7A2 COX4I1 ASS1 GBGT1 MAT2B ADSS2 SUV39H2 EHMT1 INPP1 POLR3F AKR1B10 FTH1 TYMS CYP4F3 CDS1 ALDH5A1 ACSL5 COX17 ATP5MC2 GALNT16 RFK MCCC1 SRM DBT POLR3GL WARS1 ARSB LIPT2 POLR2G DPYD PTGS1 DCXR PPT1 AHCYL1 NAGK UROS PPT2 COX7A2L MGAT2 HMGCL IMPA1 PIP5K1A ACAA1 PLA2G4A ST6GAL2 ATP5F1C ARG2 SEPHS1 UQCRC2 ECHS1 PISD NUDT12 CKM LPCAT1 PGM1 BDH2 GALNT6 IDI2 GALNT1 HMOX1 GALNT13 CYP51A1 GFPT1 ALDH1A3 PFKFB3 NSD2 PIGV ENO1 DNMT3A PLA2G3 DGKH ACAD8 KMO AMT CDIPT DGKG POLR3A LAP3 ALDH9A1 NEU3 GLA DOT1L KHK PIP4K2B MOCS1 ATP6V1B1 ACSS2 HADHA PIGC CDS2 PIK3CA PMM2 PGAM1 POLR3C B3GNT5 GBE1 PAFAH1B3 MMAB ATP5MC1 OXCT1 NT5M GALNT17 B4GALNT1 COX6C PPOX AKR1C2 AUH POLR1C KYNU HK2 CSAD APRT MTHFD1L GALNS FBP1 ABAT EXTL3 INPP4A COX7B NT5C3A PIGL CMPK2 NPL POLA1 SUCLG2 VARS2 PDE1A ECI2 ALDH2 SAT1 GGT1 POLR1E GLUD1 ALOX15B PDE8A ALG10 MGST2 NMNAT2 PIGH CYP2E1 SCP2 ST6GALNAC4 CTPS2 GMPS INPP5A COASY ACAT1 PHPT1 MTMR2 ENTPD5 PHOSPHO1 ACO2 CHI3L1 MECR GALK1 ATP6V1H PTGES2 AOC3 MTR NSD1 PLA2G7 FUT1 ACADM COQ6 PGS1 SQLE AOX1 XYLT2 NNMT NDUFS3 CA5B POLD1 MGAM GALNT10 ACOX3 HEXA ENO2 AADAT ST6GALNAC3 GAD1 IDH3B MAN1C1 SEPSECS HSD17B2 CYB5R1 BCAT1 PIGU ACOX2 OAT GCDH NME4 SMPD3 MGAT3 ASH1L NDUFA13 LCMT1 XYLT1 MGAT1 ALG8 SPTLC3 NT5C2 NPR2 PDE6B POLR1D ACP1 MAN1B1 POLR2K POLE3 ADCY1 CAD ALDH1B1 COX6A1 ALG13 PLCG1 ACAA2 ATP6V0A1 CPOX ACOT2 GAMT UQCRQ IDS DGAT2 DHODH GPAT2 MAOA FUT3 FTL ALDH1L1 EXTL2 COQ2 ACADS PFAS HNMT SPHK2 NDUFS1 LSS OGDH BLVRA PNPT1 ME2 PIGO PYGB PDE9A AASS ALDH3B1 ADCY7 SOAT1 POLR2A COQ7 PDE4D PIP5K1B ATP5MC3 MGAT4B B3GALT4 MARS2 GSTM4 SHMT1 TXNRD1 DGKZ CHPF CDA CRYL1 B4GALT6 SETD1B PNPLA7 DHRS4L2 POLE ACSL1 NAGS KYAT3 TRDMT1 LARS2 GPX7 PSTK POLR1A BPGM SCD5 AMDHD2 IPPK PSAT1 NDUFC2 ACP3 MAOB PLOD2 RBKS ATP6V0B TK1 ATP6V1F GDA DHRS9 AHCY PLCB4 FUT7 HGSNAT PDE4A SULT1A1 XDH ADCY2 ALDOA NDUFA7 ITPA ALAS1 GOT1 NDUFA2 CARNS1 GMPR PCK2 IDO1 ATP5PF MTAP RDH16 DERA PLCB3 PDHB PDE7B POLR3B GSTA4 HAL HSD17B6 UPP1 GFPT2 GGH ATP6V1C2 FPGT QPRT INPP5J ECI1 AKR1C1 MRI1 PLCD1 BST1 NADK CBR1 MAN2A2 ACOT7 PGM2 COX11 INPP4B METTL6 PLA2G12A GNPAT PDE10A CYC1 RPN2 PLA2G2F CMBL PLB1 B4GALT3 CYP27B1 RRM1 ADSS1 PDE4C ODC1 ST6GAL1 GCLC ATP5PD GATM NT5C CHST11 MPST GGT5 ACSL4 MGST3 CYP2R1 CHDH FCSK CYP26A1 PAICS CA13 SMS HYAL3 PFKFB2 H6PD DPAGT1 FPGS LIPT1 HCCS P4HA2 TXNRD2 LTA4H NDUFA11 IDH2 AGPAT4 NAGLU CBS PLPP3 ALDH6A1 DLAT PPCS CSGALNACT1 CRLS1 PDE2A GGPS1 GPT COX5A GLUL RPN1 CMAS NOS1 ADI1 ALOX12 RETSAT ENTPD3 SORD PRIM1 COX8A MBOAT7 ST6GALNAC6 MLYCD PANK3 METTL2B ACOT4 LARS1 GMDS PCYT1B VNN2 SDHA HSD17B4 FUT4 GAPDHS PHOSPHO2 NDUFB6 CA2 PYCR2 CAT POLR2L NDUFA8 BTD COXFA4L2 WARS2 ST8SIA1 GALNT5 ATP6V0D2 ARSA NADSYN1 CERK PLOD3 POLR2J3 ALG14 GPI IDH1 UAP1 IARS2 GCH1 HK1 PYGL UPRT BCO1 PIGW TPI1 PHGDH PAFAH2 APIP GALE GAA MTHFD2L MCCC2 CHKA PRPS1 PCYT1A ST6GALNAC1 SUCLA2 NDUFV2 MTMR1 CH25H ATP12A AMPD1 CYP11A1 GALNT18 MDH1 GLO1 IMPDH2 SMPD4 PLD2 LDHD GPD1L FUT6 POLR2D FADS1 NDUFB2 AGMAT DPM3 ALDH4A1 AGL HEXB FAH NME7 GSTZ1 GCAT LRAT ASL SELENOI SGMS1 POLR2E PLOD1 PLPP2 ALDH3B2 SPHK1 AMPD3 RRM2 HK3 AK1 NFS1 INPP5E POLR3K NIT2 CDO1 UGCG POLG UQCRH PON3 PMM1 DNMT1 POLR3G UGT8 GALC PIGP COX5B ACSM3 GPX2 GOT2 PNP DGKA PCYT2 OPLAH DCK NUDT2 CMPK1 GPAM PANK2 PIGT HSD17B1 DHCR7 GART DGAT1 PDHA1 PC GSTP1 SETD7 NDUFV3 PRUNE1 HAGH NMNAT1 PLCB1 HADHB KDSR HYAL1 NDUFS2 PGM2L1 PYCR3 PI4K2B UGT1A6 MGAT5 POLR2J LIPA PIGS PDXP UCKL1 CEPT1 ALOX12B MTHFR NANP CYP39A1 GSTO2 ENO3 PDE8B ALG2 ACADVL SHMT2 ATP6V1D PDE5A PGP POLR2F DTYMK LYPLA1 PDE6D C1GALT1 PIGN MTHFD1 LIPG PLA2G2D CPT1C AGPAT3 ST3GAL1 ISYNA1 ACO1 ALG6 GSTK1 HMOX2 GLS DPM2 DOLK ENTPD1 PRPS2 NDUFS7 PGK1 BCAT2 GAPDH SPTLC1 PTGIS GGCT CYP3A5 KYAT1 COX6B1 MBOAT1 NDUFV1 GANC CYP2C18 CEL PLD1 DDOST PIP4K2C MTMR6 FLAD1 GALT ITPK1 NME6 DNMT3B HYAL2 GUCY1A2 AACS PGAM2 ABO PLPP1 PECR ST3GAL6 PDE3A UGDH GSTA1 ALDH1L2 POLR3H ALG10B ALG5 B3GAT3 COQ3 PIP4K2A SYNJ2 NDUFB1 NDUFS8 GALNT14 AHCYL2 RPE DGUOK NAT1 SRR POLE2 GPX8 GLDC DEGS1
